Paper: PMC4331184
Source: Rummagene, which extracts columns of genes from supplementary tables. Genes are given as human symbols even where the study used another organism, and not in the table's order.

Column: v1.xml-Table_1-Gene
Genes (6): IL13, IL1R1, IL10, IL1R2, IL4, NFKB1
